Paper: PMC12890621 (part 2 of 2)
Gene lists read by software from the paper's tables and supplementary files (Rummagene). Names were converted to human gene symbols, whatever the organism studied; row order is not kept.

Column: Table1.xlsx-MEtan-DDI2
Genes (240): TXNDC11 IL1RAP MTSS2 TBL2 CORO1C HS2ST1 SUSD1 PAM TRAM1 MYO1E LIMD1 MBD2 ANKRD33B INHA SLCO2A1 ARMC9 JADE3 KLF5 GRK3 CHPF DNASE1L1 SERTAD4 SPTY2D1 MROH6 HNRNPU RALB CORO6 PIAS3 KCTD18 ABCG1 REPS1 GORASP2 PGM1 NOTCH2 KRT19 RPN2 CHPF2 ATP2C1 BZW1 NEURL1 TRMT44 TANC2 SLC35A2 MED1 RPN1 EBI3 COG6 LRRC59 POLR3D AHNAK SAXO2 KCTD11 SLC6A8 ARHGAP45 HDLBP STT3A HPGD FAM219A SUN1 PLBD1 ZBTB3 TGOLN2 DNM2 PKP2 JOSD1 PTPRA CDS2 SYNJ2 TMEM198 GALNT1 XPO7 WFS1 PIK3R1 KDELR2 MAML2 BPNT2 ZCCHC2 NBAS TIMP2 SLC6A2 NEU1 GPR108 ZFP36L1 DOCK7 RFK EPHA1 SORT1 NAA60 CDK5RAP2 KRT15 FOXJ2 WDR55 IL1R1 KDM3A PIP4K2C PDIA3 MED13L LRP10 SCAF8 ST6GALNAC2 DPAGT1 NOA1 POFUT2 ZBED1 IPO7 WDR7 ENG SMARCC1 UBE2G1 HPS4 CBLB YIPF3 COPA SLC9D1 GATA3 TMCC1 LIMK1 LYN TTC7A ZNF652 SEC31A UBQLN2 ZNF765 TEX2 DOP1B PTK2 SLC39A7 RREB1 AMMECR1L ITGA5 ITIH5 IRF2BPL ATG13 ATP11A MAN2A1 MAPK6 FAM120A DDOST LAMP1 ADIPOR2 TMEM167A TCF20 MXI1 SIK2 ABCA1 BHLHE40 MIA2 AVL9 HMGB3 ERO1A ACTR2 PPTC7 CLPTM1L DLX5 SEC61A1 OCRL SMG6 CALU CCNK WWC3 CLINT1 AACS PTBP3 AP1G1 ARCN1 ZNF526 SEL1L ANKIB1 TANGO2 DSE ATXN1L RNF185 MKRN1 FLT1 SFXN3 NDRG1 TNFAIP2 SMCR8 TPBG TTC17 HK1 LMAN1 ERLIN2 BET1L UBFD1 ZMYND8 BEND7 PROCR TOR1AIP1 SH3PXD2A MARF1 ACSL3 PJA2 ARL5B ADAM17 TMEM59 ZBTB2 TRAF6 TCF12 DYM ZNF217 BACH1 NRBP1 CLN5 SUN2 ARF3 DSG2 HTRA1 CRKL DSP SERTAD2 FOXJ3 PAPPA2 ATP6AP2 DYNC2I1 UGGT1 RAB22A TAPBP XBP1 EXT2 RHOF FNDC3B KATNIP SSR1 C6orf89 SEC23A ALG3 USP24 MOB3A UBE2Q2 DUSP1 SURF4 EIF1AD SLC30A5 PRDM4 SEC24D LEFTY2 CSF2RB WWTR1 IQGAP1

Column: Table1.xlsx-MEgrey-C1orf174
Genes (1302): SFMBT2 LMBR1 P3H2 ZNF425 NOTCH2NLC CDKN2B LRP2BP POLR2J3 C7orf25 SMN1 ANKRD39 RCN1 LRRC58 LSG1 EXOSC6 CTSF SLC35B3 FABP3 SPRN CLDN16 DDB2 TBC1D3I NOTCH2NLR ZNF830 BOP1 ACOT4 NME8 PTBP2 RFX7 SLC37A4 IFITM10 ZFP14 LPL PDXK LMTK3 NOTCH2NLA ZNF552 TBC1D3G ENPP4 ZNF416 C6orf163 TRAF1 THNSL2 FBXO6 N4BP2L1 ZBTB25 NPIPA3 AGFG2 POFUT3 CDK14 FLRT1 MITD1 PSMC3IP TRABD NLGN3 ZNF229 PAXX FGL1 IL7 H2AC20 TRIM4 ZNF449 TRMT6 JUNB LYNX1 ZSCAN26 SEC22C CPLX1 ZNF585A PARS2 JMJD7 RCAN1 TFEC LMO2 HORMAD1 DNAAF1 FXR1 L3HYPDH IRF7 RASSF9 ZW10 DDX41 POLR2J2 RAB20 MTERF4 PHETA2 PKP1 SPATA18 NAA80 CDA TBC1D3D GPATCH1 SLX4IP COL4A5 ADARB1 ZNF839 ITIH4 SERPINF2 MRPS30 ANKRD13C EVA1A ECHDC3 TMEM170B MAB21L4 VILL TMEM18 LIME1 POLR3F MUC4 CRPPA PIGC SPEF2 TADA2A MAPK8 ANGPT2 SFXN5 AEN ATG7 MTMR12 ASMT MTNR1B MGME1 ADAMTSL2 LSMEM2 HCST HLA-DRB5 PNMT TENT5B RAP1A IDNK NR2C1 DES RNF32 TRMT13 OR56A3 RAB27B CSPP1 PSMF1 METTL15 POMGNT2 CPNE1 NT5C3A TRMT1L DUSP4 SGSM1 SPX C6orf62 PMEL TMEM74 FMO5 PHLDB3 SMC6 TMPRSS3 LRRN3 SMN2 RRP1 TAF1D CTF1 DHDDS BOK LYZ RFT1 LILRA6 SPATA1 TTC9C ARL14EPL SETD3 HSD17B11 GATA1 KLB PKD2L2 CNOT10 CLEC12A CA5B GLIPR1L2 C5orf58 CRB2 TXNRD2 CD69 LIPT1 MOB2 SIRPA RPGR SASS6 APOL4 RRAGD CPLANE1 RNF208 ARVCF C16orf46 XXYLT1 INTS12 ACKR4 MYG1 MFSD12 ZNF28 SMPDL3A BTNL9 SSTR1 MON1A ZBED8L OSGIN1 PRMT6 HARS1 CAVIN4 ZNF559-ZNF177 STX18 DEFA3 C10orf143 NR4A3 SPDYE17 H2BC12L SERINC2 CRNKL1 NRIP2 HMGCR GORAB MTRFR RNF34 TBPL1 FAAH2 UST GABRA3 OPN3 OSM ERCC6L2 CHMP4C TNMD CDCP1 NAPB AFG2B HEATR5A ZNF431 SYNPO2L GTF2H2C EIF2S3 MPV17 MTAP CYP1B1 IER3 ALG8 ADH1B RSPO2 SLC12A6 NOTCH2NLB GABRB1 UBE2Z TAC4 KCTD2 ACADL RGPD1 IDO2 MAGEA9 FAM43A SLC25A14 CEP97 SMIM22 ATP1A4 TMEM234 NOL9 RARRES1 MVK GNB1L ETAA1 ZFAND5 ZNF26 THADA RING1 HOXB2 ACBD7 DENND5B SCRN3 PLEKHG4B NTF3 ADM EHD4 CCDC40 DHX33 CES2 B3GNT2 MIPEP ABCC3 HMG20B GTPBP10 RAD9B ROM1 ZSWIM2 ZNF408 NOS1AP POLM THAP2 CXCL1 PRRX1 RHBDL1 ZNF391 HSFX2 CCT6B ZNF17 ZNF75D IL20RB DYRK1B CENPV HARS2 CACNG4 CIAO3 SUOX PSMD5 UNC119 CPXM2 NBPF15 KLHDC9 GRPEL2 ZNF555 POMZP3 YAE1 UFSP2 IQCJ-SCHIP1 RDH16 TM7SF2 SIRAL1 ACTG2 ZNF133 IL37 OGFRL1 RUSC1 PSG7 ZNF500 ABITRAM ZNF132 FAM220A PLCD1 ZNF551 METTL21C LRATD2 CAMK2A HSF2 ZNF446 CARD6 KRI1 ARMCX6 SIRT7 P2RY12 TMEM230 VRK2 SLC38A7 WNT5A BBS2 KIAA0319 ZFX MTCL1 TMEFF1 MCCC1 OR2B6 CSF2RA LYNX1-SLURP2 C2CD3 TSEN54 NDRG3 AIMP2 ZNF780A RNF224 ETFBKMT LRRC27 FST CTPS1 ADPGK LYRM9 SBSPON DDHD1 PPFIA4 SPMIP1 DNM1 TNFRSF10C SYT16 TAF8 CASP8 PRRG2 SPIN2A CARMIL1 SUGT1 SLC9A3 USF1 VARS2 KMO TLE2 ZNF235 RMND5B PWWP2A ZFP57 TMPRSS9 DDIT3 FOXH1 NBN MFSD6L JPH2 RRP7A PARD6A ZNF83 MAPK8IP2 GARIN1A CLCNKA MAEL TMEM225B FBXW7 CSMD1 PHOSPHO2 ZNF280D CSNK1E TTLL5 NPFFR2 PRAF2 TMEM186 SLC24A1 CZIB TBC1D3L ZNF587B MTMR6 ACSF2 ZNF426 DCAF4 BCL3 SAXO4 SLC52A3 GSDMB HSD17B14 GSTA3 GJC2 TBC1D3E MLPH ANKRD61 GOLPH3L ZNF75A ARC SMIM8 ZSCAN16 RIOX1 ZFAND2A HSPBAP1 FCHSD1 IL13RA2 ERMARD SWSAP1 LINGO3 CDC16 C11orf71 DEF6 MAPK4 OMG ZIK1 TYW5 ZSCAN12 PEAK3 TBC1D3F C3orf38 C1orf162 TKFC PPIL3 FAM228B COQ6 IAH1 BRD7 TRMT2A AMIGO1 POGLUT1 PTP4A1 HSPA4 UCN2 LRRC34 LRRC57 RASL11B TSKS CIBAR1 NECAB1 MAP6D1 MAP3K13 PIP4P2 SMOC2 DRC4 NUDCD3 UNC5CL XRN2 JMJD6 RCE1 DDX19B ZNF420 SLC25A43 AHRR KPNA5 PCDHGB6 KIF16B CASP9 MAOB CYP2J2 RHOV SERPINB1 SAP30BP NKPD1 WARS2 NUDT12 ACAA1 AMH DMAP1 SUPT7L COX15 KIZ RAB27A H2AC18 LRRC15 SIKE1 NUTM2A GSTM2 FOLR1 ZNF114 CAPN3 COASY PTX3 EVI2A PLCB1 H2BC11 PHKG2 LYG1 FGF12 DISP1 CAPS DENND6A BDKRB2 CCK MMUT TBC1D2 PPIP5K1 RPAP2 PDE5A NSUN5 ZGLP1 BKGD AMY2B NAAA RBM4B ZNF93 TMX3 WDR36 ZFP92 C1orf210 TOP6BL LMNTD2 ATG4A ADAMDEC1 ZNF614 HIF1AN TSPAN8 OPTC KRTAP26-1 TRMU FCN1 SCHIP1 PKDCC NAT9 CSTPP1 PPID TMCC2 GTF2E1 THEM5 NARF NPPA ACAP1 BBC3 VPS37C HSH2D LRRC14 GNAQ GAB3 TMTC1 EPB41L5 BTLA VCX STX8 NR4A2 RAB29 PPDPF HSD17B8 ZNF510 MOB3C SRSF11 HMGCS2 GRAMD1A PTCHD4 SLC35G2 RDH10 CYB5D1 TDRD3 BCKDHB SWAP70 ALKBH3 SPSB2 LANCL2 AARS1 HDHD2 RPAP1 REXO4 METTL27 AKIRIN2 PPP1R36 SRR KLRC4-KLRK1 AHSA1 GOLGA6L4 ZSCAN21 SNX27 ARHGAP24 TBC1D3K SPIN4 ATE1 GNAI1 IRAK1BP1 ZNF155 CNIH2 ARPIN-AP3S2 PCGF6 DHRS2 SERP2 ZNF266 SLC25A46 PLD6 C1QTNF3 C9orf72 MACROD1 VKORC1L1 PNRC1 RAB12 AMPD3 NUDT19 CLEC1A GJB4 RHOQ APBA1 LEMD1 XRCC2 COBL KCNE1 CERS4 TMEM119 ARHGEF4 ENKD1 SYS1 SGK1 OVCH2 B9D2 KIF6 CLK4 ZNF195 ZNF718 IP6K3 C1orf50 SERHL2 ADCY7 ZCCHC4 MTARC2 ELK1 SLC37A2 NFE2 SPDYE1 ZNF154 LGSN GPM6B MCM4 ANKRD33 IFIT2 NEO1 LRRC37A2 CBR4 SPATA20 FGF22 CTRL MOK NAIP UBE2D1 CXXC4 GUCA2A CCDC137 LENG9 SLC71A2 LMX1B CLEC4A AZU1 EHD1 ZNF232 COMT TTC21A AQP11 GPIHBP1 INSL3 MANBA SHOC1 SERPINB7 ALG13 CGN HEATR4 TCTN3 PIP5KL1 MDK VPS18 ACVRL1 MYOM1 ZNF444 PRR3 CPSF4 KRT34 ZNF649 SEPHS1 MAX PDE8A RAPGEFL1 COQ8A CNN3 OGN GLUD1 TMPRSS6 CDH19 AKR7A3 MAD2L2 S100A14 NPRL2 CDC27 CLEC4M ZSCAN9 PTPRCAP DDX52 SRXN1 PJVK KCNE3 RDH5 BCDIN3D ABCA7 DEGS1 SPDYE2 ARMC2 METTL16 REPIN1 ZNF71 ATPAF2 BABAM2 LARS1 CDKL1 TBC1D3C SETSIP TMEM74B GLA ZNF182 FKBP4 HILPDA MTRF1L EID3 TMEM52B PXMP4 DYNC2H1 OXSM DNAJB6 ANAPC1 BEST4 DHCR7 CLDN14 PDLIM3 CLDN23 UPF2 FLRT3 GPR137B CNDP2 ZNF793 THAP8 KEL IFIT5 CCDC24 B3GALT2 KRABD5 TCL1B NUP85 KCTD10 CBLC DNAJA4 NPIPB11 IDH3G NT5C1B-RDH14 RPA4 TSPAN15 VAMP3 EXOC3L4 COMTD1 CHKA ACVR2A TAS2R20 TRIM27 PEX11A CTSD ABCB1 NSF KCNG2 AKAP7 TRIM37 SCART1 ADAMTS6 LTV1 C2CD4C EHD3 NOL3 PDIA2 LAMB3 BICDL2 TP53TG3D ASMTL GLOD4 NOXO1 GPRASP3 FOXO4 ARMCX1 RNF141 DCAF10 IL33R FOXRED1 SPATC1L BAHD1 ADGRG7 NEGR1 SLMAP UPK3BL1 PICK1 ZNF454 SPATA25 TGS1 UCP2 CEMIP SUGP1 PTGFR ZNF562 JAZF1 PABIR3 ZNF213 CRAT PLD5 C3orf18 CPEB3 CD209 PRPF4 BEGAIN TAF15 TRIM38 RXYLT1 RNF17 NOM1 STRA8 WHR1 RIPPLY1 ERAP2 TBC1D3 PNRC2 EIF2D TBCEL-TECTA ZBTB49 CCL5 FGL2 ZNF208 FRMD6 ZNF714 SLC25A25 TMEM63A TWSG1 SYNPR PSME3 PSD4 KCP GTSF1 GOLM1 LIG1 CST4 SLC15A3 ZKSCAN3 TPD52L2 NTAN1 THUMPD2 PLA2G2F ZNF107 DMAC2 TBCC GPR160 U2AF1L4 HNRNPD SMIM17 IER2 AP3S2 SLC25A27 EBAG9 MRRF CTBS LRRC39 PIGV TACSTD2 INSL6 SGCA RNF115 UQCC5 GTPBP6 NPNT ERBIN CSAD ZNF267 NPIPB15 NAPEPLD MEX3C SLC25A20 WDR73 EOLA2 PYGB NCOA7 TEKTIP1 ERCC2 ZNF324 MMP24OS AASDH ZNF786 ELAC2 BLOC1S3 ABCF2 CYP2C9 BMP8A METTL4 PRKRIP1 ZNF653 SELL BGLAP MFSD1 TMEM247 C1QTNF6 DCDC2B CALHM4 ZNF667 ZNF582 DHRS1 ZNF470 FAM151B UMAD1 FUS CBS SMARCAL1 NACA2 SLC35A1 GPR37L1 CST7 RASL10A FZD10 IL17RC CGRRF1 ROGDI DRAM2 FUOM SPATA46 B3GALT9 ALOX5 CDC14B ZC2HC1A PI15 LRTOMT GPR35 ZNF630 TRIM3 ARHGAP39 SLC27A4 SPDYE6 ZNF304 GALK2 PAPLN MYBPC3 HSF4 AAAS TSC22D1 NUCLEOLIN ENDOD1 SMKR1 PEPD AICDA TWIST2 PIGW BORCS8 MCOLN2 LIN7B GABRB3 PRKX ERICH5 ZNF559 UPF3A TMEM268 ESRP1 SLC4A3 SPATA9 GSAP PRR22 F8A1 UPK3BL2 MMRN1 INTS9 KLHDC7B ZNF177 SLC8A1 SNX15 KANTR PID1 PARP16 SMCO2 UFSP1 USP6 CHURC1 MTCP1 FIG4 NOX5 ALDH9A1 NR4A1 PAM16 NPIPB6 LIN37 PGBD1 ZNF543 PDGFD GSTM1 CDK2 C10orf95 CFAP410 HSD3B7 PAK6 NUDT7 ADCY5 RPP14 LRRC75B QRSL1 ANKRD12 EDN1 CDKN1B CLEC2D RBPJ PTPRQ CREB3L4 GPR155 BCL10 GJB5 XG TUBB3 NUDT21 DUS4L HSPA1A ESPN RHD OR51E2 STYXL1 PLA2R1 AIFM2 MAP2K3 PPP1R12A DPRX C2CD4D TSPYL1 SCYGR4 CES4A PPIE ANKFN1 BCLAF3 APOLD1 LCNL1 HSPA1B ARMS2 SLC24A4 FGF7 TGM3 ALDH1A1 RHNO1 RNF222 DDO ITGB3BP DUSP22 TBCCD1 AK2 THAP3 AKNAD1 CFAP144 CYP1A1 AARS2 SSC4D DNAL4 FANK1 ZFP28 ZNF117 FAP XRRA1 NR6A1 CNTN5 RUVBL1 MEIS2 MOSPD2 GPR158 ZKSCAN5 TBC1D3H TBC1D3B TLCD4 SAA1 SEC61A2 BTBD16 ZNF20 ARL17A DHCR24 ATP12A MED8 TUBE1 SLC25A45 ZNF827 RAP1GAP2 TRIML2 IL11RA ZC3H12C MPND APOBEC2 CHIC1 GLT8D2 RABEP2 LGALS4 SLC34A3 MARS1 CLRN1 APELA CCZ1B NLGN1 SLC25A35 RIT1 TMC5 SRRD SUSD3 PRKAR1B SPAG16 NCLN FTCD KLHDC1 APOL2 GPRASP1 C12orf43 SERTM2 UBIAD1 SENP8 OTUB2 CD302 SPESP1 ALOX5AP EGR3 CTSO FLNC ADGRF4 CYLD CBR3 FRS3 FAM229A RAMP3 POLR3C PPT1 GIPC1 TAS2R14 ARHGEF10L ADORA1 ZNF571 ZNF658 CCDC22 DRC9 DPY19L2 AMDHD2 FER1L5 MAPK8IP1 ABCB10 TM4SF5 GCNA NCF2 MTERF1 PDE4D CLP1 DIPK1A SPIN2B DNAJC28 ZKSCAN4 TXNL4B SAP25 HBEGF ZNF223 LRRC4 IBA57 PIGP LGR6 ZMAT1 PROK1 SEPSECS TMEM117 ZNF44 CD200R1 UBE2D4 SCGB2B2 TYW2 CCDC157 GABRR1 CHM CCDC181 ZNF671 TRIM5 ARMCX4 FAM25A GCC1 EFNA5 NLGN4X CTSK GALE PRR4 ICA1 TMEM223 STK31 TTC9 H1-0 ZNF707 ST3GAL3 CYSRT1 GGCX TCAF2 KCTD5 NAGS POLRMT CALCR DUS3L RFFL ADSS1 TRNAU1AP NSUN6 MFAP2 ZNF253 PACRGL CDKAL1 GCAT CCDC6 OR2W3 ENDOV MSH3 IVD SCT AQP3 MIEF2 QSOX2 TMEM38B IRF1 NDUFV3 ZNF823 CENATAC LDOC1 LTB4R ZNF497 EFL1 ASNSD1 TRAPPC14 MINDY4B HOMEZ PLAAT3 HNRNPF SPDYE2B BLNK P2RX1 SLC7A10 NDUFAF6 POSTN ZNF77 PLEKHA4 TLE5 VIPR2 KCTD4 CDNF PI16 KLF15 TRAFD1 TMEM8B TUBA4A H2AC19 ALKBH1 NAPRT ABTB1 FUCA1 NAA11 PPP2R2A CXCR4 NPHP3 EIF5A2 TDRKH SAR1A GARIN5A PREPL ZDHHC14 ZNF787 DEDD2 CBX6 SEPTIN2 PUDP ALDH5A1 YAP1 MSH6 H3C6 AKIP1 TRIM21

Column: Table1.xlsx-MEdarkorange-ZNF281
Genes (13): CNTFR DDX3Y PCDH11Y VAMP7 CD99 ZFY USP9Y RPS4Y1 NCAM2 UTY KDM5D EIF1AY NLGN4Y

Column: Table1.xlsx-MEdarkgreen-SDF4
Genes (224): TNIP2 EEFSEC IRF2BP1 TEX264 RABL6 ZDHHC18 ING2 RNH1 XAB2 ZCCHC3 TNFRSF1A NUDT9 THTPA UBE2I ZNF385A MMP15 SLC5A2 SYNGR2 CSRP1 CNP SSR4 CARHSP1 PPP3R1 PPIB LONP1 ZBTB45 POR CYB5R1 NMT1 CSNK2B SCAMP3 JUND FBXW4 RAD23A SCRIB UBE2Q1 PRR14 GSN DDRGK1 ING1 THAP7 ATP6V0C RMDN3 RNPEP RAB11B PPP1R11 MED26 RETREG3 GUSB PIGQ ZSCAN18 CAPZB CLDN4 CPTP PRKCSH ATP6V0D1 CXCR5 TBC1D25 TMEM179B TMEM39B PYGO2 PCBP1 ESAM RAB1B INTS5 TMEM115 RAB40C SCYL1 TECR USF2 PWWP2B ZNF777 TOM1 ELP5 REEP5 LDLRAP1 SLC35E1 DNAJB2 LRRC47 TMUB1 NR1H2 UBALD1 TM9SF1 PPP2R1A PPP1R37 AP2A1 GTF3C5 SHARPIN POLR3H IMPA2 VPS37B DEXI EMC10 VPS4A BAG3 FUZ DSTN CREG1 MAP2K2 SH2B2 SPPL3 DCAF15 NUCB1 PTP4A2 NELFB GNPTG ZBTB7A MTCH1 WIPI2 MSL1 MAP7D1 TRIM28 POLDIP2 CATSPERH CD63 FBRSL1 ORAI1 ARFGAP2 DHX30 GNB2 TNFRSF12A VWA1 MLF2 PLPP3 NKIRAS2 PEX10 MRNIP SLC39A13 FLOT1 RNF126 TMEM109 GRINA UBTF STARD3 FASTK ARF1 THAP4 PEDS1 ZNF174 AUP1 PCBP2 SNRPA MIDN C11orf68 CTDNEP1 SART1 TRIOBP RNPS1 GPAA1 CDK11A GDF15 BSG UBC INPP5K B4GALT1 DCTN2 CC2D1A BCL7B EZHIP TMEM259 TOLLIP FXR2 MBD3 ANKRD9 TUBB4B ARAF ATP6AP1 SMARCA4 KIAA2013 IGSF8 RHOG AKT1S1 HM13 ZNF865 PAF1 ABHD17C TBC1D10B RNASEH2C ZFPL1 MAFF STX5 SDR39U1 UBE2R2 PAIP1 SNX22 ZNF768 VEGFB TMED10 CNPPD1 SUMF1 DAPK3 LEMD2 B4GALT3 MMP11 RRAGA PKP3 PAQR7 ATRAID ZNF414 NADK TMEM222 UNC45A USP5 ADIPOR1 ZNF135 ABCF1 ABHD12 GSK3A TPRA1 CALR TMBIM6 LMNA TBC1D17 SQSTM1 BCAR1 SPNS1 IGFLR1 BRD4 ARF6 HSF1 EPN1 WBP2 KEAP1 AMN

Column: Table1.xlsx-MELightcyan-C1QA
Genes (193): MS4A6A PLEKHO1 ITGBL1 CX3CR1 FERMT3 SLA ADAP2 LPAR5 LYVE1 SCAMP5 PTPN6 C3 FCGRT TM6SF1 MARCHF1 HLA-DRA GYPC TRPM2 MAFB MCTP1 THEMIS2 GBP1 CD84 FBP1 SECTM1 RPP25 CD28 FPR1 CGAS TASL ARHGAP9 GLIPR2 LILRB3 SELENOP PTGS1 TSPAN33 CCL4 IL1RN CXCL11 SYK LSP1 PLEK HLA-DPB1 VNN2 TRPC1 TYROBP HAAO LOXL3 SLAMF8 CCL2 RNASE6 TMSB4X ATP1B1 GPR65 LAPTM5 CCDC152 AIF1 FPR3 DRAM1 SQOR HLA-DRB1 LILRB1 SPP1 CD74 PTPRC LAIR1 CLIC2 C1QC RAB40B MSR1 ACSL1 IL12RB2 CXCL9 FAM20A TMEM273 HS3ST6 LST1 RAB3IL1 EVI2B CD68 HAVCR2 CD86 KCNQ1 PARP9 TMEM98 RELT HLA-DQB1 TLR8 TBXAS1 C1QB IGSF6 CXCL10 SOD2 FCGR3A GGTA1 CIITA CYBB PTAFR MRC1 NFKBIE SERPINA1 PYCARD MILR1 CD163 SLC9A9 LAT2 RGS19 ITGB2 DBP LTA4H GBP5 RAP2B SELENBP1 TNFSF13 IRF8 LILRB4 DOK2 NPIPB7 IL4I1 SLAMF7 MYO1F POU2F2 MAF CYTH4 HLA-DMB CYP27A1 HK3 LILRB5 HLA-DPA1 TMEM176A FGF14 CD53 FGD2 ATP8B4 HLA-DMA CD37 LAP3 C3AR1 TLR2 ITGAM TLR7 DOK3 TNFSF13B CCL3 FCER1G F13A1 DOK1 PRICKLE1 MS4A7 RENBP NCF1 HLA-DQA1 VAV1 GPR34 HNMT CCL8 FPGS P2RY13 LRRC25 FCGR1A KCNJ5 CALHM6 SLC7A7 HCK CYBA SATB1 LARP6 PSMB9 TLDC2 IKZF1 VSIG4 NCKAP1L GNA15 WAS ARRB2 IRF5 LGALS9 MS4A4E SAMSN1 OAS1 SCN9A AOAH PITX1 CD300A APOBEC3C GJA3 CTSS FOLR2 NLRP3 PARP12 HLA-DOA SPI1 SELPLG

Column: Table1.xlsx-MEwhite-IL24
Genes (11): NTF4 CGB2 CGB3 LHB CGB7 CGB1 SAXO3 CGB5 KCNA7 MALL CGB8

Column: Table1.xlsx-MElightgreen-MMP23B
Genes (142): PDZRN3 PAMR1 MATN2 FXYD6 CPXM1 SPON1 RARRES2 CCDC8 ADCY9 ADAMTS15 EMILIN1 PAQR8 ANPEP OSR1 SLC16A10 TMC8 COL8A2 MYOCD JDP2 SLC12A7 MRGPRF COL1A1 MMP2 ADAM33 STAB1 ANGPTL2 TGFBI VCAM1 VTN CLMP ADAMTS5 SETBP1 ACKR1 UAP1L1 C1RL TMEM176B CREB3L1 SYT15 CTHRC1 HGF PODN ADGRD1 LTBP2 COL3A1 BIN1 BMP5 CLIP3 SLIT2 GATA4 CXCL14 PTGDS C2 SCRN1 RFLNA OLFML2A PARM1 PRRT2 MPEG1 GPR153 LMOD1 DCN INMT EPS8 IRS1 CSF1 CDH11 CFD GASK1B PLCB2 BMP4 NKD2 HAND2 RASA3 PRKCA FMOD CDK18 KANK2 FZD2 CD4 PPM1M FBLN5 F3 ICAM1 CADM3 LTBP4 FIBIN TPST1 PCDH10 CYP21A2 DPYSL3 LUM PROM1 HOXC4 TCF21 PITX2 WNT10A ENPP1 SLC22A3 ANGPTL1 PODNL1 TNXB GDF6 ADAMTS2 VCAN ELN FGFBP2 SOX8 PLP2 IL6R OLFML3 NPIPA2 C1R AXL SRPX COL1A2 TMEM120A APOD DIO3 SIGLEC1 FBLN2 RASSF4 PMP22 RHBDF2 PRIMA1 NFASC C14orf180 WNT2 ENPP2 CCDC146 CMKLR1 PRR33 RUNX1T1 AEBP1 SPEG C7 PRDM6 PDGFRA ABCA8 MFAP4 DDR2 PDPN CCND2

Column: Table2.xlsx-Coding_Genes_MEgreen_input-AMFR
Genes (36): TDG H4C9 H3C12 RSF1 H4C14 H2BC5 SMUG1 H4C8 CDS1 H2AC11 H3C4 H2AC17 H2BC6 KDM6A MTA3 SMARCE1 H2AC6 SEC13 TOP3A H4C15 RAE1 H4C5 YWHAZ MBD4 H2BC4 H2BC12 H2BC26 H2BC21 CCNH H2AC7 H1-2 H2BC8 DNMT3A CAST PIAS4 KPNB1

Column: Table2.xlsx-Coding_miRNA-mRNA
Genes (34): H2AC6 TDG H2BC5 CCNH RSF1 MBD4 SMARCE1 H2BC21 YWHAZ MTA3 PIAS4 KPNB1 H2AC17 DNMT3A H2BC12 H2BC6 H4C9 H2BC4 TOP3A H4C15 SMUG1 H4C14 CDS1 H1-2 SEC13 H4C5 AMFR H4C8 H2BC8 H3C12 RAE1 KDM6A CAST H2AC11

Column: Table3.xlsx-Coding_Genes_MEtan_input-RNF185
Genes (7): TIMP2 UGGT1 LAMP1 NEU1 RHOF SEL1L MAN2A1

Column: Table3.xlsx-P_0_005-mRNA
Genes (43): DNASE1L1 RPN1 PIK3R1 SEC31A RPN2 STT3A DPAGT1 DSP BET1L GALNT1 DDOST SURF4 KDELR2 SEL1L COPA UGGT1 SSR1 RNF185 SEC24D ARCN1 MAN2A1 CRKL NOTCH2 ST6GALNAC2 PGM1 IQGAP1 PDIA3 LMAN1 RHOF DOCK7 NEU1 MIA2 SEC23A HK1 ARF3 ATP11A ATP6AP2 COG6 ACTR2 TRAM1 ALG3 SEC61A1 ARHGAP45
